Paper: PMC10233155
Gene lists read by software from the paper's tables and supplementary files (Rummagene). Names were converted to human gene symbols, whatever the organism studied; row order is not kept.

Column: Table_1.xlsx-Sheet1-table_S1_correlation_analysis
Caption: of P values of all immune score related to each gene were obtained ( **Table S1**)  Click here for additional data file
Genes (10): CDKN2A DLAT DLD FDX1 GLS LIAS LIPT1 MTF1 PDHA1 PDHB
